Gene lists read by software from the paper's tables and supplementary files (Rummagene). Names were converted to human gene symbols, whatever the organism studied; row order is not kept.

Genes (112): ITGA6 LGR5 VEGFA IL6 ITGAX TPBG GDF15 BSG MCAM CLDN1 CDH2 ITGB1 MMP2 CXCL8 ITGA2 ALCAM ITGAV GPC1 PLAU ITGA5 FASN PROM1 RETN CAV1 NGFR EPS8 NES ICAM1 CD36 TRAF3 ABCB5 ITGA8 BIRC5 TIMP1 PDPN EFNB2 CDH17 ITGA11 ANG TACSTD2 CCR2 ITGB6 ABCG2 FGF2 TGFB1 ANXA2 PKM PTK2 ITGA3 DPP4 MAP2K4 ITGB8 PLAAT4 CD24 EGF FN1 CD44 CDCP1 ILK ITGA7 EPCAM TSPAN8 CEACAM1 ALPP MUC4 TIMP2 HSPA1A LAMP1 L1CAM EGFR MET MMP9 CXCR4 MS4A1 ANPEP ITGB5 FOLH1 CD9 NT5E THY1 CXCL16 CD63 ALDH1A1 ITGB3 ADAM10 MUC1 ENG CLSTN1 EPHA2 LAMP2 XIAP ERBB2 ANXA1 CD163 IDH1 ITGA1 WNT11 ITGA9 MMP14 KIT CD151 CCR6 RIOX2 ITGA2B PDGFRA ITGAM EDIL3 ITGAL ITGAE ITGB2 ITGB4 KRT18
Column: Table_1.xlsx-Supplementary_table_1-_
Caption: We used proximity barcoding assay (PBA) to detect the expression of 113 proteins ( **Supplementary Table 1**)  The expression of 113 proteins in each sample  Click here for additional data file

Paper: PMC10352483
